Paper: PMC11393890
Source: Rummagene, which extracts columns of genes from supplementary tables. Genes are given as human symbols even where the study used another organism, and not in the table's order.

Column: cancers-16-03068.nxml-Table_2-Gene; cancers-16-03068.nxml-Table_1-Gene_Name
Genes (6): SMARCA4 SMARCC1 ARID1A SMARCA2 ARID1B SMARCB1

Column: cancers-16-03068.nxml-Table_3-Complex
Genes (5): SMARCA4 ARID1B SMARCA2 ARID1A SMARCB1
